Paper: PMC8268589 (part 2 of 2)
Source: Rummagene, which extracts columns of genes from supplementary tables. Genes are given as human symbols even where the study used another organism, and not in the table's order.

Column: 12885_2021_8520_MOESM2_ESM.xlsx-diffLab_qudiaowuxiaoshuju-Unnamed_2
Caption: The GSE**2**  Additional file 2: Supplement Table 2. TCGA the differentially expressed genes
Genes (1703): AADAT, ABCA12, ABCB5, ABCC8, ACAN, ACKR5, ACP4, ACSL4, ACSM3, ACTL8, ACTN2, ADAM11, ADAM12, ADAM23, ADAMTS13, ADAMTS16, ADAMTS18, ADAMTS19, ADAMTS20, ADCY8, ADGRB2, ADGRE1, ADGRF1, ADGRF4, ADGRG7, ADH4, ADIG, ADIPOQ, ADM2, ADRA1A, ADRA1D, ADRA2B, ADRA2C, AFF2, AFP, AGR2, AHNAK2, AIRE, AKAP14, AKR1B10, AKR1B15, ALDH3A1, ALDH3B2, ALOX15B, ALPG, ALPI, ALPK3, ALX1, ALX3, ALX4, AMBN, AMH, AMHR2, AMPD1, ANGPTL6, ANKFN1, ANKRD30A, ANKRD33, ANKRD34B, ANKRD34C, ANKRD55, ANKRD65, ANKRD7, ANKS1B, ANLN, ANO2, ANO4, AP1M2, APELA, APLN, APLP1, APOA4, APOF, AQP10, AQP5, AQP6, AQP8, ARFGEF3, ARHGAP11A, ARHGAP40, ARHGDIG, ARHGEF39, ARID3A, ARX, ASB11, ASB15, ASB16, ASCL5, ASF1B, ASIC1, ASIC4, ASPG, ASPHD1, ASPM, ASPNAT, ATCAY, ATP1A2, ATP4A, ATP6V0D2, ATP8A2, AURKA, AURKB, AVPR1A, AXDND1, B3GALT1, B4GALNT1, B4GALNT2, B4GALNT4, BAIAP2L2, BANF2, BARX1, BCAN, BCAS1, BCO2, BDKRB1, BECN2, BEST4, BEX2, BFSP2, BHLHA9, BICDL1, BIRC5, BIRC7, BLM, BMP10, BMP5, BMP7, BMPER, BNIP5, BPIFA1, BPIFA2, BPIFB1, BPIFB2, BPIFB4, BPIFB6, BRDT, BRINP3, BRS3, BRSK2, BSND, BTNL3, BTNL8, BUB1, BUB1B, C12orf56, C12orf75, C14orf180, C19orf33, C19orf67, C19orf81, C1QL1, C1QL4, C1QTNF3, C20orf144, C20orf204, C21orf58, C4orf54, C5orf34, C5orf46, C5orf58, C9, C9orf57, CA10, CA12, CA4, CA7, CA8, CA9, CABYR, CACNA1B, CACNA1E, CACNA1G, CACNA1I, CACNA1S, CACNA2D3, CACNB4, CACNG1, CACNG4, CADPS, CAGE1, CALCA, CALN1, CALY, CAMK2N2, CAMKV, CAP2, CAPN11, CAPN13, CAPN8, CAPN9, CARD18, CASKIN1, CBX2, CBY2, CCBE1, CCDC13, CCDC170, CCDC185, CCDC187, CCDC197, CCDC28B, CCDC78, CCKBR, CCL23, CCL25, CCL26, CCNA2, CCNB1, CCNB2, CCNE1, CCNE2, CCNF, CCNO, CCR3, CD109, CD177, CD34, CD5L, CDC20, CDC20B, CDC25A, CDC25C, CDC45, CDC6, CDC7, CDCA2, CDCA3, CDCA5, CDCA7, CDCA8, CDH10, CDH12, CDH13, CDH16, CDH17, CDH18, CDH22, CDH24, CDH7, CDH8, CDH9, CDK1, CDK5R2, CDKN2A, CDKN2C, CDKN3, CDT1, CEACAM20, CEACAM7, CEL, CELA3A, CELA3B, CELF3, CELSR3, CEMIP, CEND1, CENPA, CENPE, CENPF, CENPI, CENPK, CENPL, CENPM, CENPU, CENPW, CEP55, CETP, CFAP107, CFAP144, CFAP61, CFP, CHAF1B, CHGA, CHGB, CHODL, CHP2, CHRM2, CHRNA1, CHRNA3, CHRNB2, CHRND, CHST5, CHST6, CIB3, CIP2A, CKAP2L, CKB, CKMT1A, CKMT1B, CKMT2, CLCN1, CLCNKA, CLDN18, CLDN19, CLEC1B, CLEC2L, CLEC4G, CLEC4M, CLPS, CLPSL2, CLSPN, CLTRN, CLVS1, CLVS2, CMKLR2, CNDP1, CNGB3, CNNM1, CNR1, CNTNAP4, CNTNAP5, COCH, COL11A1, COL15A1, COL22A1, COL24A1, COL25A1, COL2A1, COL4A6, COL6A6, COL7A1, COL9A1, COLEC10, COLEC12, COMP, CORIN, COX4I2, COX6B2, COX7B2, COXFA4L2, COXFA4L3, CPA1, CPA2, CPA5, CPA6, CPEB3, CPED1, CPLX2, CPNE7, CPXM1, CR1, CRABP1, CREB3L1, CREG2, CRHBP, CRIP3, CRIPTO, CRIPTO3, CRISP2, CRLF1, CRLF2, CRYBA2, CRYBG2, CSAG1, CSAG2, CSF3, CSMD1, CSMD2, CSMD3, CSN2, CSPG4, CSPG5, CSRNP1, CST1, CST2, CST4, CST5, CSTL1, CT45A1, CT45A10, CT47B1, CT55, CT83, CTAG2, CTHRC1, CTNNA2, CTNNA3, CTNND2, CTRB1, CTRB2, CTRC, CTSE, CTSK, CTSV, CTXN1, CUZD1, CWH43, CXCL12, CXCL14, CXCL17, CXCL5, CXCR1, CXCR2, CYP17A1, CYP19A1, CYP1A2, CYP24A1, CYP26A1, CYP2B6, CYP2C19, CYP2C8, CYP2W1, CYP39A1, CYP4A11, CYP4A22, CYP4F8, DACH1, DACH2, DAND5, DAPL1, DBH, DCAF4L1, DCAF4L2, DCAF8L1, DCAF8L2, DCC, DCN, DCST1, DCST2, DCX, DDIT4L, DDN, DDX4, DDX53, DEFB132, DEPDC1, DEPDC1B, DGKI, DGKK, DHRS7C, DIAPH3, DIO2, DIPK2B, DIRAS1, DIRAS3, DISP3, DKK1, DKK4, DLGAP5, DLK1, DLL3, DLX1, DLX2, DLX3, DLX4, DLX5, DLX6, DMBT1, DMBX1, DMC1, DMRT2, DMRTB1, DNAH12, DNAH3, DNAH8, DNAJC5G, DNAJC6, DNASE1L2, DNASE1L3, DNER, DNTT, DOCK3, DPEP1, DPF1, DPYSL5, DQX1, DRC1, DRC10, DRD4, DRGX, DRP2, DSCAM, DSCC1, DTL, DUOX1, DUOX2, DUOXA2, DUSP9, DYDC1, DYDC2, DYNC1I1, DYNLT5, E2F1, E2F2, E2F7, E2F8, EBF1, EBF2, EBF3, ECEL1, ECM1, ECT2, EDARADD, EDIL3, EDN3, EEF1A2, EFHC2, EFNA3, EGF, EGFL6, EGR1, EGR2, EGR3, EHD3, ELAVL2, ELFN2, ELOVL3, EME1, EMX1, EN1, EN2, ENPP6, ENTHD1, ENTPD3, EPCIP, EPHA10, EPHA2, EPHA5, EPHB1, EPHB2, EPHX4, EPPK1, EPS8L3, ERC2, ERCC6L, ERFE, ERFL, ERICH4, ERP27, ERVFRD-1, ERVMER34-1, ERVV-2, ESM1, ESR1, ESYT3, ETV4, EVPL, EVX1, EXO1, EXTL1, EYA1, EZH2, EZHIP, F2RL3, FABP4, FABP6, FABP7, FAM111B, FAM133A, FAM163B, FAM171A2, FAM178B, FAM180A, FAM24B, FAM3B, FAM81A, FAM9A, FAM9C, FANCB, FANCD2, FANCI, FAP, FATE1, FBN3, FBP1, FBXL16, FBXO43, FBXW10, FBXW10B, FCAR, FCN2, FCN3, FDCSP, FER1L5, FER1L6, FERMT1, FEZF1, FGF17, FGF19, FGF23, FGF3, FGF4, FHAD1, FIBCD1, FITM1, FLNC, FLVCR1, FMN2, FMO1, FOLR1, FOS, FOSB, FOXD1, FOXD2, FOXF2, FOXH1, FOXJ1, FOXL2, FOXM1, FOXN4, FOXS1, FPR2, FREM2, FRMPD2, FRRS1L, FSTL4, FSTL5, FTHL17, FUT2, FXYD3, FZD10, FZD9, G6PD, GABBR2, GABRA2, GABRA3, GABRB1, GABRD, GABRE, GABRG2, GABRQ, GABRR1, GABRR3, GAD1, GAGE1, GAGE2B, GAL, GAL3ST1, GALNT5, GAP43, GAREM2, GAST, GBA3, GBX2, GCG, GCM1, GCNT3, GDAP1L1, GDF1, GDF10, GDF2, GDF5, GFAP, GFY, GHR, GHRHR, GINS1, GIP, GJA10, GJA3, GJB6, GJC1, GLB1L3, GLDN, GLP1R, GLP2R, GLYATL1, GMCL2, GMNN, GNAO1, GNAZ, GNG4, GNGT1, GP2, GPC2, GPC3, GPM6A, GPR119, GPR158, GPR19, GPR35, GPRC6A, GPRIN1, GRIA2, GRIK2, GRIK4, GRIN1, GRIN2A, GRIN2B, GRM4, GRM5, GRP, GRPR, GSC, GSDMC, GSTZ1, GTSE1, GTSF1, GUCA2A, GUCY2C, GUCY2D, GXYLT2, GYS2, H1-5, H1-7, H2AC11, H2AC13, H2AC16, H2AC17, H2AC25, H2BC13, H2BC26, H2BC7, H2BC8, H2BC9, H3C12, H3C4, H3C8, H4C5, H4C8, HAGHL, HAMP, HAO2, HAPLN1, HASPIN, HAVCR1, HBB, HBE1, HCAR1, HCN2, HDGFL1, HELLS, HEPACAM2, HES2, HGF, HHATL, HHIP, HHIPL2, HIGD1B, HJURP, HMGA2, HMGCLL1, HMMR, HMX2, HMX3, HNRNPCL3, HOXA10, HOXA11, HOXA13, HOXA3, HOXA6, HOXA7, HOXA9, HOXB13, HOXB8, HOXB9, HOXC10, HOXC11, HOXC13, HOXC4, HOXC5, HOXC6, HOXC8, HOXC9, HOXD1, HOXD10, HOXD11, HOXD13, HOXD3, HOXD4, HOXD8, HOXD9, HPDL, HPSE2, HRCT1, HRK, HS3ST4, HS3ST5, HS6ST2, HSD17B13, HSF2BP, HSPB3, HTR1B, HTR1D, HTR1F, HTR2C, HTR3A, HTR3B, IBSP, ICAM5, IFITM5, IGDCC3, IGDCC4, IGF2BP1, IGF2BP2, IGF2BP3, IGFALS, IGFL2, IGFN1, IGSF1, IGSF3, IL11, IL17B, IL17D, IL1RAP, IL1RAPL2, IL1RN, IL31RA, IL33R, IL40, ILDR2, INAVA, INHA, INMT, INPP5J, INS-IGF2, INSL6, INSM1, INSRR, IQGAP3, IRX3, IRX6, ISL2, ISM2, ISX, ITIH5, ITLN1, ITPKA, KASH5, KBTBD11, KBTBD12, KCNC1, KCNC2, KCNE5, KCNF1, KCNG3, KCNH2, KCNH4, KCNH5, KCNH6, KCNJ6, KCNJ9, KCNK12, KCNK9, KCNN1, KCNN2, KCNQ3, KCNU1, KCP, KCTD8, KDM8, KEL, KHDC1L, KIAA0319, KIF11, KIF14, KIF15, KIF18A, KIF18B, KIF19, KIF1A, KIF20A, KIF23, KIF2C, KIF4A, KIF5A, KIFC1, KIRREL2, KISS1R, KLHDC8A, KLHL30, KLHL34, KLHL38, KLK1, KLK13, KLK15, KLK2, KLK3, KLK4, KLK6, KPNA7, KREMEN2, KRT12, KRT20, KRT81, KRT85, KRT86, KRTAP5-1, KRTAP5-5, KRTAP5-7, LAMA3, LAMB4, LAMP5, LBX1, LCAT, LCN2, LCNL1, LDLRAD1, LEF1, LENEP, LEP, LGALS14, LGI1, LGI3, LHFPL3, LHFPL4, LHX1, LHX3, LHX4, LIFR, LILRA5, LIN28A, LIN28B, LINGO1, LIX1, LKAAEAR1, LMO1, LOC102725191, LOXHD1, LPA, LPAR3, LPAR4, LPL, LRAT, LRFN2, LRRC1, LRRC19, LRRC26, LRRC38, LRRC52, LRRC55, LRRN3, LRRN4CL, LTO1, LUZP2, LUZP4, LVRN, LY6H, LY6K, LYG2, LYPD1, LYPD8, LYVE1, LYZ, MAD2L1, MAEL, MAFA, MAG, MAGEA1, MAGEA10, MAGEA11, MAGEA12, MAGEA3, MAGEA4, MAGEA6, MAGEA8, MAGEB1, MAGEB16, MAGEB17, MAGEB2, MAGEB6, MAGEC1, MAGEC2, MAGEC3, MAMSTR, MAP7D2, MAPK12, MAPK8IP2, MAPT, MARCHF4, MARCO, MATN3, MCCD1, MCF2L2, MCIDAS, MCM10, MCM2, MCOLN3, MDFI, MDGA1, MDGA2, MDK, MELK, MEP1A, MEPE, MESP2, MFSD2A, MGAM2, MGAT4C, MIOX, MISP, MKI67, MKRN3, MMP1, MMP10, MMP11, MMP12, MMP13, MMP9, MND1, MNS1, MNX1, MOGAT2, MPZ, MRAP2, MRLN, MRO, MROH2B, MS4A10, MSC, MSH4, MSH5, MSI1, MSMB, MSX1, MT1E, MT1F, MT1G, MT1H, MT1HL1, MT1M, MT1X, MT2A, MT3, MTFR2, MTNR1B, MUC12, MUC13, MUC15, MUC5AC, MUC5B, MUCL1, MXD3, MYADML2, MYBL2, MYBPC1, MYBPC2, MYBPHL, MYCN, MYEF2, MYH1, MYH13, MYH7B, MYMK, MYMX, MYO18B, MYO1A, MYOM2, NAA11, NAALADL1, NALF2, NANOS1, NAT16, NAT2, NAV3, NCAPG, NCAPH, NDC80, NDST3, NDST4, NEB, NEFL, NEFM, NEIL3, NEK2, NELL1, NETO1, NETO2, NHLH2, NKAIN2, NKAIN4, NKD1, NKPD1, NKX1-2, NKX2-2, NKX2-5, NKX3-2, NLGN1, NLRP4, NMB, NMNAT2, NNMT, NOTCH3, NOTUM, NOX4, NPFFR2, NPHS1, NPTX1, NPTX2, NPY1R, NQO1, NR0B1, NR4A1, NR4A3, NRCAM, NRG2, NRSN1, NRXN1, NT5DC2, NTF3, NTM, NTMT2, NTS, NUDT10, NUDT11, NUF2, NUSAP1, NWD2, NXF3, NXPH4, OCA2, ODAM, OIP5, OIT3, OLFM3, OLFM4, OLFML2A, OLFML2B, OLIG3, ONECUT3, OPN4, OPRPN, OR13A1, OR1F1, OR2B6, OR2H1, OR51B5, OR51E1, OR51E2, OR56A3, OR7C1, OR8G5, ORC1, ORC6, OSR2, OTOG, OTOP3, OTX1, P2RX2, P2RY12, P2RY4, PACSIN1, PADI3, PADI4, PAEP, PAGE1, PAGE2, PAGE2B, PAGE4, PAGE5, PAK3, PANX3, PARPBP, PAX3, PBK, PCARE, PCDHA1, PCDHA2, PCDHB2, PCDHB8, PCDHGA1, PCK1, PCLAF, PCP4, PCSK1, PCSK1N, PCSK2, PDE1C, PDIA2, PDZK1IP1, PDZRN4, PEG10, PGC, PGLYRP1, PHACTR3, PHEX, PHLDA1, PI15, PIF1, PIMREG, PIP, PITPNM3, PITX1, PITX2, PKD1L2, PKMYT1, PLA2G1B, PLA2G4F, PLAC8, PLCH2, PLEKHG4, PLEKHG4B, PLEKHS1, PLGLB2, PLK1, PLK4, PLK5, PLPP2, PLPPR4, PLVAP, PLXDC1, PMEL, PMFBP1, PNCK, PNLIPRP2, PNMA3, PNMA5, PNMA6F, PNMT, PODXL2, POLQ, POPDC3, POU2AF2, POU2AF3, POU3F2, POU3F4, PPEF1, PPFIA4, PPP1R14C, PPP1R14D, PPP1R1B, PPP2R2C, PPP4R3C, PRAC2, PRAME, PRAMEF11, PRAMEF15, PRAMEF4, PRAMEF7, PRAMEF8, PRAMEF9, PRC1, PRDM7, PRDM9, PRND, PROK1, PROK2, PROKR1, PRR11, PRR20G, PRR36, PRRG3, PRRX1, PRRX2, PRSS1, PRSS2, PRSS21, PRSS56, PSAPL1, PSCA, PSMA8, PTF1A, PTGDS, PTGES, PTGFR, PTGS2, PTH1R, PTH2R, PTK7, PTP4A3, PTPRN, PTTG1, PVALB, PVALEF, PXDNL, PYCR1, PYDC1, PZP, QRFPR, RAB3B, RACGAP1, RAD51, RAD51AP1, RAD54L, RANBP3L, RASD2, RASGEF1A, RASGRF1, RASL12, RBFOX1, RBM24, RBP2, RBPJL, RCAN1, RCOR2, RD3L, RDH8, RDM1, REC114, RECQL4, REEP2, REG1A, REG1B, REG3A, REG3G, RET, RETNLB, RETREG1, RFLNA, RFPL1, RFPL4B, RFX6, RFX8, RGS20, RGS9BP, RGSL1, RHBDL3, RHBG, RHO, RHOV, RHOXF2, RHOXF2B, RIBC2, RIMS2, RIPOR3, RIPPLY2, RLN3, RND3, RNF151, RNF157, RNF17, RNF183, RNF224, RNFT2, ROBO1, ROS1, RPL10L, RPRM, RPRML, RRM2, RTBDN, RTKN2, RTL1, RUMY2, RUMY3, RUMY4, RXFP4, RYR2, S100A1, S100A12, S100P, SAA2, SAA2-SAA4, SACK1D, SAGE1, SAPCD1, SAPCD2, SAXO5, SBK3, SBSPON, SCG2, SCG3, SCGB1A1, SCGB1D2, SCGB2A1, SCGB3A1, SCGN, SCN1A, SCN4A, SCN5A, SCNN1G, SCRT1, SCUBE2, SCX, SEMA5B, SEPTIN14, SEPTIN3, SERPINB11, SERPINB4, SERPINE1, SERPINI2, SEZ6, SEZ6L2, SFN, SFRP1, SFRP4, SGCG, SGO1, SGO2, SH2D4B, SH3GL3, SHCBP1, SHISA2, SHISA8, SHOX2, SI, SIGLEC11, SIGLEC7, SIM1, SIX1, SIX2, SIX3, SIX4, SKA1, SKA3, SLC10A4, SLC12A1, SLC17A8, SLC22A1, SLC22A10, SLC22A11, SLC22A12, SLC22A31, SLC22A6, SLC22A8, SLC25A47, SLC26A3, SLC26A6, SLC26A9, SLC2A5, SLC30A2, SLC30A3, SLC30A8, SLC34A3, SLC38A8, SLC44A5, SLC46A2, SLC4A11, SLC4A3, SLC5A11, SLC5A5, SLC6A11, SLC6A14, SLC6A15, SLC6A17, SLC6A18, SLC6A2, SLC6A3, SLC6A7, SLC6A8, SLC6A9, SLC7A10, SLC7A11, SLC7A14, SLC9A3, SLCO1C1, SLCO6A1, SLITRK1, SLITRK3, SLITRK6, SLN, SMC1B, SMIM22, SMIM31, SMIM32, SMIM43, SMIM45, SMKR1, SMPX, SNAP91, SNCG, SOCS2, SOCS3, SOHLH1, SOHLH2, SORCS3, SOSTDC1, SOX1, SOX11, SOX2, SOX21, SP5, SP6, SP8, SPAG6, SPARCL1, SPATA21, SPATA31C2, SPATA31D1, SPATC1L, SPC24, SPC25, SPDEF, SPHK1, SPINK1, SPINK4, SPINK5, SPMIP1, SPMIP9, SPOCD1, SPOCK1, SPP1, SPSB4, SPTA1, SRARP, SRRM3, SRRM4, SST, SSTR3, SSTR5, SSUH2, SSX1, SSX2B, SSX3, SSX5, ST6GAL2, ST6GALNAC5, ST8SIA6, STAB2, STAC2, STAR, STARD6, STC2, STEAP1B, STIL, STMN1, STMND1, STRA6, STRA8, STRC, STRIP2, STRIT1, STXBP5L, SULT1C2, SULT1C3, SULT4A1, SUN3, SVOPL, SYN3, SYNGR4, SYT10, SYT14, SYT2, SYT3, SYT5, SYT8, SYT9, TAC3, TACC3, TACR1, TAFA4, TAGLN3, TAL2, TBX20, TBX4, TCF15, TCF19, TCF24, TCIM, TDRD5, TECRL, TEDC2, TEDDM1, TERT, TESC, TESMIN, TEX11, TEX19, TEX22, TEX26, TFDP3, TGIF2LX, TGM3, TGM4, THBS4, THY1, TICRR, TIGD3, TIMD4, TINAG, TK1, TKTL1, TLCD3B, TLDC2, TLX1, TLX2, TM4SF19, TM4SF20, TMC2, TMC5, TMC7, TMEM132A, TMEM132B, TMEM145, TMEM150B, TMEM151A, TMEM151B, TMEM163, TMEM178B, TMEM26, TMEM266, TMEM278, TMEM52B, TMEM61, TMEM72, TMPRSS15, TMSB15A, TNFRSF19, TNFRSF4, TNNC1, TNNI2, TNNI3, TNNT1, TNNT2, TNNT3, TNP1, TOP2A, TP73, TPBGL, TPPP2, TPTE, TPX2, TRAIP, TRAM1L1, TREML4, TRIM16, TRIM17, TRIM31, TRIM45, TRIM50, TRIM54, TRIM7, TRIM71, TRIM72, TRIP13, TROAP, TRPC6, TRPM5, TSLP, TSPAN5, TSPO2, TSPY2, TTC29, TTC36, TTC39A, TTK, TUBA3C, TUBAL3, TUBB3, TUBB4A, TYR, TYRP1, UBD, UBE2C, UBE2T, UBE2U, UBL4B, UCHL1, UCN2, UGT1A10, UGT1A5, UGT1A7, UGT2B11, UGT8, UHRF1, UNC13A, UNC5A, UNC5D, UPK1A, UPK3A, UROC1, USH1C, USH1G, UTS2R, VASH2, VAX1, VAX2, VCX, VCX3A, VCX3B, VEGFD, VGF, VIPR1, VSIG1, VSIG10L, VSX1, VWA5B2, WDR62, WDR76, WDR87, WIF1, WNK4, WNT3A, WNT6, XAGE5, XIRP2, XKR3, XRCC2, ZBBX, ZBED2, ZFP36, ZFR2, ZIC2, ZIC4, ZIC5, ZIM2, ZNF208, ZNF280A, ZNF296, ZNF300, ZNF385D, ZNF492, ZNF534, ZNF541, ZNF556, ZNF560, ZNF648, ZNF676, ZNF679, ZNF681, ZNF695, ZNF716, ZNF723, ZNF728, ZNF729, ZNF730, ZNF735, ZNF98, ZNF99, ZP1, ZPBP, ZPLD1, ZWINT

Column: 12885_2021_Article_8520.nxml--Gene
Caption: 10**2**  Top 22 Hub Genes with degree > = 5ESR1SPP1AURKACXCL12FOSNQO1NUSAP1TOP2AUBE2CAFPDCNEGR1GMNNPTTG1RRM2SOCS3UBE2TCYP1A2GPC3FOSBPCK1SPARCL1
Genes (102): ACSL4, ADH4, AFP, AKR1B10, APOF, AURKA, BCO2, C1QTNF3, C9, CCL23, CD5L, CETP, CLEC1B, CLEC4M, CNDP1, COL15A1, COL2A1, CRHBP, CXCL12, CXCL14, CYP17A1, CYP1A2, CYP2C8, CYP4A11, DCN, DLK1, DNASE1L3, DUSP9, ECM1, EGR1, ESR1, FAM180A, FBP1, FCN2, FCN3, FOS, FOSB, GBA3, GHR, GLYATL1, GMNN, GNAZ, GPC3, GSTZ1, GYS2, HAMP, HAO2, HSD17B13, IGF2BP2, IGF2BP3, IL1RAP, IL1RN, INMT, LCN2, LIFR, LRRC1, LYVE1, MARCO, MDK, MFSD2A, MRO, MT1F, MT1G, MT1M, MT1X, MUC13, NAT2, NNMT, NPY1R, NQO1, NR4A3, NUSAP1, OIT3, PAGE4, PCK1, PDZK1IP1, PHLDA1, PLAC8, PTTG1, PZP, RCAN1, REG1A, REG3A, RND3, ROBO1, RRM2, S100P, SLC22A1, SLC22A10, SOCS2, SOCS3, SPARCL1, SPINK1, SPP1, STAB2, SULT1C2, THBS4, TOP2A, UBE2C, UBE2T, VIPR1, ZFP36

Column: 12885_2021_Article_8520.nxml--Name
Caption: 10**2**  Top 22 Hub Genes with degree > = 5ESR1SPP1AURKACXCL12FOSNQO1NUSAP1TOP2AUBE2CAFPDCNEGR1GMNNPTTG1RRM2SOCS3UBE2TCYP1A2GPC3FOSBPCK1SPARCL1
Genes (22): AFP, AURKA, CXCL12, CYP1A2, DCN, EGR1, ESR1, FOS, FOSB, GMNN, GPC3, NQO1, NUSAP1, PCK1, PTTG1, RRM2, SOCS3, SPARCL1, SPP1, TOP2A, UBE2C, UBE2T
